Paper: PMC5779872
Gene lists read by software from the paper's tables and supplementary files (Rummagene). Names were converted to human gene symbols, whatever the organism studied; row order is not kept.

Column: mmr-16-06-7915.nxml--A_Aging_progeria
Caption: they may cause. They were categorized according to the phenotypes of the patient in **Table II**  Patient phenotypes, associated genes, mutations and diseases attributed to alterations in the genesGene nameLRP1EDNRAPOLGSREBF1CANXBAK1POLD1LRP2CISD2VCAM1CASP7SLC18A2IL15ADH5SLC6A3HMGCRDLDDDCMSRAGSNMLIPB, DeafnessUSH2ACDH23CRYMCOQ6FBXO2STRCVPS13BOTOFSMCHD1C, HypogonadismRAB3GAPMITFMAGEL2KISS1NRP2Fras1D, HypotoniaE, Tooth developmentWNT10A
Genes (36): KISS1, SLC6A3, VPS13B, BAK1, RAB3GAP1, SREBF1, NRP2, LRP2, USH2A, FBXO2, COQ6, MITF, POLG, STRC, SMCHD1, MSRA, DDC, HMGCR, CISD2, SLC18A2, EDNRA, CRYM, MAGEL2, IL15, WNT10A, POLD1, VCAM1, CANX, GSN, LRP1, ADH5, CASP7, CDH23, DLD, OTOF, MLIP
